Paper: PMC11946805
Gene lists read by software from the paper's tables and supplementary files (Rummagene). Names were converted to human gene symbols, whatever the organism studied; row order is not kept.

Column: mmc1.docx-5-clusters
Genes (8): C12orf57, C2, C3, C4A, C5, C6, C7, C9
